Paper: PMC8313844
Gene lists read by software from the paper's tables and supplementary files (Rummagene). Names were converted to human gene symbols, whatever the organism studied; row order is not kept.

Column: main.nxml--Gene
Caption: coverage ratio (Fig. 1B) that originated from housekeeping genes such as hemoglobin and actin (**Table 1**)  Top ten genes with highest protein coverage ratio in ZH2018HBA2HBA1HBBACTBACTG1ACTA2ACTG2ACTC1
Genes (8): ACTA2, ACTB, ACTC1, ACTG1, ACTG2, HBA1, HBA2, HBB

Column: mmc2.xlsx-GlyT98G-Unnamed_1; mmc2.xlsx-GlyT98G-Unnamed_2
Caption: Table S2
Genes (30): ALB, APOA1, B4GALNT4, CC2D2B, COL6A3, CYB561A3, FREM2, GDAP1, GFM1, HSD11B2, KRT1, KRT10, KRT5, KRT9, LRRC59, MYH9, NUCLEOLIN, PDCD11, PLIN3, PSMB3, PYGM, QNG1, RBFA, RPL23, S100A6, SCP2, SERPINA1, STIM1, TCAF1, TTR

Column: mmc1.xlsx-EC500-Gene
Caption: Table S1
Genes (457): AAK1, ABCA1, ABCF2, ABRAXAS2, ACTA2, ACTB, ADGRL4, ADGRV1, ADISSP, AGMO, AHNAK, AKAP11, AKR1B10, AKTIP, ALB, ALDH1A1, ALG11, ANK3, ANKHD1, ANTXR1, AP3D1, APLNR, APOA1, APOA2, APOL1, APP, APPBP2, AQR, ARHGEF2, ARHGEF7, ARL6IP5, ARMC8, ATIC, ATP1A1, ATP4A, ATP6V0C, ATP6V0D1, BAG5, BLVRB, BMPR2, BRCC3, BRF1, BSG, BTG1, C12orf57, C1QB, C2, C7, CAD, CALR, CAPRIN1, CARD19, CARMIL1, CAVIN2, CCDC88A, CCDC93, CCT3, CD180, CD2BP2, CD74, CDC73, CDK12, CDK17, CENPC, CHRNB3, CHRNE, CLCN7, CLIC4, CLPTM1, CLTC, CNBP, CNN1, CNOT1, COASY, COL15A1, COMMD8, COPG1, COPS2, COPS5, CPM, CPSF1, CREBBP, CRYAA, CSRP1, CTCF, CTNNB1, CTSD, CUL2, CUL4A, CYFIP1, CYP2C8, DAB2, DCAF11, DCHS2, DCPS, DCTN1, DCTN4, DDB1, DDT, DDX3X, DDX60, DEGS1, DENND5A, DEPP1, DGCR6, DHX30, DHX38, DHX57, DHX8, DLC1, DMTF1, DNAAF5, DNAJC13, DNMT1, DOCK10, DOCK4, DPEP1, DPM3, DSP, DYNC1H1, DYNC1LI1, DYNC1LI2, ECI2, EDC4, EEF1A1, EEF2, EFHD1, EHBP1, EHD4, EIF2AK3, EIF2B4, EIF5A, ELAVL2, ELL, EP300, EPB41L2, ERAP1, ETNK1, ETV6, EXOC1, EXOSC2, FAM177A1, FAM199X, FBXO21, FBXO36, FCHSD2, FERMT2, FGB, FGL2, FLG, FLNA, FMO1, FRMD4B, FRMD8, FRYL, FUBP1, FZD8, GAPDH, GARIN3, GATA6, GBP4, GIT2, GJA4, GLYCTK, GNAI1, GNAS, GNB5, GOLGA4, GPAT4, GPN1, GRHPR, GTF2IRD2B, GYPA, H2AC13, H2AZ1, H2BC9, H3-3B, HABP2, HADHB, HBA2, HBB, HDAC7, HEATR5A, HEATR5B, HERC5, HGS, HLA-A, HLA-DPB1, HMGB1, HMGCS1, HMGN2, HMOX1, HNF4G, HNRNPA0, HNRNPL, HNRNPR, HPX, HSD17B14, HSD17B2, HSP90AB1, HSP90B1, HSPA1B, HSPE1, HSPG2, IDH2, IER2, IFI27L2, IFT140, IKBIP, IL6ST, IPO9, IRAK2, IRAK3, IST1, IVNS1ABP, JADE2, JAK1, JAKMIP1, KATNIP, KCNJ16, KDM5B, KIF1A, KIF1B, KIF3B, KIF5B, KLHL11, KLHL24, KLHL33, KRT1, KRT10, KRT18, KRT7, KRT9, LBR, LONP2, LRRC59, LSM8, LTN1, LY6E, LYPLA2, MACF1, MADD, MAF, MANSC1, MAP3K6, MATR3, MBOAT7, MBP, MDH1, MED12, MED23, MED25, MFSD8, MIEF2, MITD1, MLX, MOCS3, MPP7, MROH1, MSN, MTMR11, MUSTN1, MYL2, MYO18A, MYO1C, NAMPT, NAT9, NBEAL2, NCDN, NCKAP1, NCKAP1L, NDUFA11, NDUFS7, NEMP2, NENF, NLRP1, NQO1, NUDC, NUDCD3, NUDT19, NUP133, NUP160, NUP93, NYNRIN, OAS3, ORMDL2, PANX1, PAPSS2, PAQR4, PARP4, PARVG, PCDH17, PCNX3, PDLIM7, PDS5A, PHKB, PI4KB, PIGQ, PIP4K2A, PLA2G12A, PLA2G4C, PLEC, PLEKHH1, PLXDC2, PPA1, PPP1CC, PPP1R14A, PPP2R1A, PPP3CB, PPP4R3B, PPP6R2, PPP6R3, PRB1, PRKAR1A, PRKCA, PRPF8, PSMB4, PSMB8, PSMC3, PSMD1, PTPRE, PYGB, RANBP6, RASA3, RBBP7, RBM12B, RBM15, RBM3, RECQL, RESF1, RFX2, RGS14, RILPL1, RMC1, RMND5B, RNF123, RNF20, RPA2, RPL12, RPL8, RPLP0, RPN2, RPRD2, RPS15A, RPS16, RPS27A, RPS4X, RPS6, RRBP1, RRP1B, RSAD1, RTRAF, SAE1, SCAF11, SCAF8, SCAND1, SCD, SCP2, SDS, SEC14L1, SEC61A1, SECISBP2L, SERBP1, SERPINA1, SERPINH1, SFPQ, SH3BP5, SH3TC1, SIK1, SLC11A1, SLC25A48, SLC25A5, SLC4A4, SLCO2A1, SLU7, SMS, SMU1, SNAPIN, SPTAN1, SRPRA, SRPRB, SRRM2, SRSF10, SRSF5, SRSF7, ST3GAL5, STAT3, STAT4, STIP1, STMP1, SUPT5H, SYNE2, TAX1BP1, TCF4, TCIRG1, TIMM17A, TLN1, TLR1, TMCO1, TMED10, TMED2, TMEM132E, TMEM175, TMEM205, TMEM209, TMEM242, TMEM258, TMEM65, TMEM8B, TMSB4X, TMX3, TNXB, TOMM22, TOX4, TRAPPC5, TRIM22, TRIM26, TRIM58, TRIO, TRIP12, TRPC4AP, TRRAP, TUBGCP2, TUFM, TWSG1, TXNDC16, UBA6, UBAP2L, UBE4A, UBQLN4, UBR4, UBXN11, UCHL3, UFSP2, UNC13D, USP11, USP24, USP39, USP46, USP9X, VAT1, VIM, VIRMA, VPS16, VPS29, VPS35L, VPS36, VTN, VWA1, VWA8, VWF, XPO1, ZFAT, ZFYVE27, ZHX1, ZMYM3, ZYG11B
